Paper: PMC10036999
Source: Rummagene, which extracts columns of genes from supplementary tables. Genes are given as human symbols even where the study used another organism, and not in the table's order.

Column: 1349-7235-62-0697.nxml--Unnamed_0
Caption: of surface markers on the cell line and original leukemia cells are presented in **Table**  Immunophenotypic Characterization of Original Leukemic Cells and TNA-MCD3CD10CD19CD20CD79aCD13CD33MPOCD34TdTHLA-DR
Genes (6): ANPEP, CD19, CD33, CD34, MME, MPO
